Paper: PMC2530868
Gene lists read by software from the paper's tables and supplementary files (Rummagene). Names were converted to human gene symbols, whatever the organism studied; row order is not kept.

Column: gb-2008-9-7-r111-S8.xls-Increase-Unnamed_1
Caption: is a spreadsheet listing differentially expressed genes between AAG and CAG. Additional data file **8**  Additional data file 8Differentially expressed genes in ONH astrocytes from AAG compared to both normal AA and CAG  Click here for file
Genes (44): ANK3 ATG14 BET1 CALM1 CAV2 CD58 CDK7 CNOT2 CREM DGUOK DYNC2LI1 EPHA5 GOLGA3 GRIK2 GTF2B HAPLN1 IL6 ITGA2 LDB2 LOXL2 LRRC17 METTL3 MNAT1 MYLK OLR1 PDGFRL PDLIM1 PIGF PIK3R1 PPP1R12A RAB1A RAB4A RABGGTB RAC2 RGS10 RIDA SERPINF1 SNRPB2 TGFBR2 TMEM243 TOM1L1 VCAN XRCC4 YAF2

Column: gb-2008-9-7-r111-S8.xls-Decrease-Unnamed_1
Genes (28): ARPC4 BCL2L1 BTBD2 CAVIN1 CCDC85B COL6A1 COL6A2 CTSD ERBB2 FCGRT FKBP8 GNS GPNMB IDUA LTBP4 MAPKAPK2 NFIC NFKB2 NIPAL3 NPAS1 PC PLEC STAT2 TGOLN2 THBS1 TMEM259 TP53 TPD52L2

Column: gb-2008-9-7-r111-S6.xls-inc_hgu95_CAG-CA-Unnamed_1
Caption: ONH astrocytes and including the comparison between AAG versus normal AA. Additional data file **6**  Additional data file 6Differentially expressed genes between CAG and normal CA  Click here for file
Genes (129): ABCA8 ACKR3 ADAM17 ADAMTSL3 ADH1A ADH1B AHR AKR1C1 AKR1C3 ALDH1A3 ALDH9A1 ANGPTL2 ANK2 ARHGAP29 ARNT2 ASS1 ATP1A2 AUTS2 BAG2 BASP1 BMP4 C1R C1S C5 CAPG CASP4 CD302 CDK14 CEBPD CEMIP CFH CFHR1 CLU CPZ CTSD CTSK CTSL CX3CL1 CXCL6 DAPK1 DCLK1 DOK5 DPYD EFNB2 EPB41L3 FAM110B FBLN2 FBLN5 FGF7 FLRT2 FOS FOXF2 FUT8 GAS1 GCH1 GCLM GJA1 GPNMB HEPH HOXB2 HTR2B ID1 ID2 IFITM1 IFNGR1 IGF2 IL1R1 IQCK ISLR ITSN1 KCNK2 KCTD12 LAMA4 LGALS3 LMO4 LY96 MAF MAPK10 MDFIC ME1 MEST MID1 MYH10 NBL1 NR1D2 OSGIN2 OSR2 PAWR PBX1 PDE1A PDGFRA PDPN PGD PLAAT4 PLAGL1 PLPP3 PLTP PPL PPM1H PROS1 PTGDS PYGL RBP1 RUNX1T1 SELENBP1 SELENOP SEMA3C SERPING1 SH3BP5 SMAD6 SMARCA2 SMPDL3A SNED1 SOD2 STK17B TBC1D8 TCFL5 TGFBR3 THBS2 TNFAIP6 TRIM2 TSPAN5 UBE2L6 UNG VWA5A WEE1 WNT5A ZFP36L2 ZHX2

Column: gb-2008-9-7-r111-S6.xls-Dec_hgu95_CAG-CA-Unnamed_1
Genes (62): ADA ADGRF5 AMIGO2 ANXA6 BMP1 CNN1 COL8A1 CRIP1 CSPG4 CSRP1 CSRP2 CTPS1 DLC1 DMD DMPK EFHD1 ENO2 FARP1 FRY FZD7 GEM IGF1R INA INHBA ITGA3 ITGA6 ITGA7 ITGB5 KRT19 KRT34 LAMA5 LMOD1 LOXL2 LRRC32 MGLL MICAL2 MTCL1 MYLK NIPAL3 NREP NUAK1 P4HA2 PDGFA PFKP PLAT PLCB4 PLPPR4 PRKG1 PTGIR RBPMS RGS7 SCRN1 SLC12A2 SMTN STAT1 STAT4 STK38L SUSD5 SYT1 TEK THBD TSC22D3

Column: gb-2008-9-7-r111-S7.xls-inc_hgu95_AAG-CAG-Unnamed_1
Caption: a spreadsheet listing differentially expressed genes between CAG and normal CA. Additional data file **7**  Additional data file 7Differentially expressed genes between AAG and CAG  Click here for file
Genes (471): ACAA1 ACAA2 ACOT13 ACOT2 ACP2 ACVR2A ACYP1 ACYP2 ADA ADAM12 ADIPOR2 AEBP1 AHSA1 ALDH7A1 ANK3 ANKRD1 ANP32E ANXA2 ANXA6 AP2B1 ARF6 ARHGEF7 ARPC1B ASL ATG12 ATG14 ATOX1 ATP2C1 ATP5F1C ATP5MC1 ATP5MC3 ATXN10 AURKA BACH1 BAX BAZ1A BCL2L2 BET1 BIRC3 BMS1 BPTF BRD8 BUD23 CACNB4 CAMK2G CAP2 CARD10 CASP4 CBX3 CCNB1 CCNB2 CCNG2 CCT3 CD58 CDC20 CDH2 CDK7 CDK8 CDKN2A CDKN3 CEBPZ CHMP2A CITED2 CLASRP CLEC16A CLNS1A CLPP CNN1 CNOT2 CNPY2 COA1 COL4A4 COPS3 COPS5 COQ2 COX11 CPOX CTBS CTNNB1 CTNND1 CTPS1 CTSC CXCL12 CYC1 DAAM2 DCTN3 DDX1 DDX46 DECR1 DEPP1 DGUOK DIMT1 DLC1 DLG5 DLST DMAC2L DNAJC7 DNASE1L1 DNM1L DNPH1 DRAP1 DRG1 DUSP14 DVL3 DYNC1H1 DYNC1I2 DYNC1LI2 DYNC2LI1 DYRK4 DZIP1 EAPP EBNA1BP2 ECD EIF2B2 EIF2S1 EIF3I EIF3K EIF4A3 EIF4E2 ELOC EMG1 EML1 ENSA EOLA2 EPHA5 EPRS1 ERCC4 ETF1 ETFA ETFB ETHE1 EXOSC7 EXOSC8 EZR FAS FGF5 FH FLG FLII FSTL1 FUS GCFC2 GGCT GLA GLB1 GLMN GNG11 GOLGA1 GOLGA2 GOLGA3 GOLIM4 GOSR1 GOT2 GPN1 GPX7 GRIK2 GRSF1 GSK3B GSTA4 GSTM3 GSTO1 GSTT2 GTF2B H2AC18 H2BC13 H2BC14 H2BC15 H2BC21 HAPLN1 HARS2 HBP1 HCFC1 HDAC3 HEXIM1 HLA-F HMGCS1 HMGXB4 HNRNPA3 HSD17B6 IDI1 IFT27 IGBP1 IK IL17RB IL27RA IMP4 ING2 IPO7 IRAK1 ITGA2 ITGB3BP JAK1 KARS1 KAT8 KBTBD11 KCNN4 KCTD12 KPNA3 KRR1 KRT19 KYAT3 LAMC2 LAMTOR5 LARS2 LDB2 LMOD1 LOXL2 LPP LRBA LRRC17 LRRC32 LSM14A LSM2 LSM3 LTA4H MACIR MAFF MAK16 MAP3K7 MAP4K4 MAPKAPK5 MARCHF1 MED13L METTL3 MGP MINDY2 MLH3 MNAT1 MPHOSPH6 MPST MRE11 MRPL19 MRPL40 MRPL58 MRPL9 MRPS11 MT1E MTMR11 MTMR9 MTSS1 MXD4 MYCBP MYLK NAE1 NAP1L3 NAT1 NCOR2 NDN NDUFA2 NDUFAF3 NDUFS5 NEMF NFIB NGF NHP2 NKTR NME1 NME4 NMT2 NOP16 NOP56 NPR3 NPRL2 NRDC NREP OLR1 PCCB PCMT1 PDCD2 PDGFRL PDHB PDIA5 PDLIM1 PDXK PEX2 PFDN1 PGM3 PHTF2 PIBF1 PIGF PIK3C2B PIK3R1 PITRM1 PKIG PKP4 PLAUR PLIN2 PLP2 PMM2 PNO1 POLB POLR1F POLR2C POLR2H POLR3C PPID PPIE PPIH PPP1R12A PPP1R7 PPP2R2A PPP2R3A PPP2R5C PPP4C PPT1 PPWD1 PRAF2 PREP PRKD1 PROCR PRR4 PRSS1 PRSS3 PSMA3 PSMA4 PSMB2 PSMB3 PSMB7 PSMC1 PSMC5 PSMD1 PSMD11 PSMD4 PSMD8 PSMD9 PSME2 PSME4 PTPN2 PTS PTTG1 RAB1A RAB4A RAB9A RABEPK RABGGTB RAC2 RALA RARS1 RASGRP1 RBBP6 RBFOX2 RBP1 RBPMS REL RGS10 RGS20 RIDA RIN2 RNASEH1 RNF113A RNPEP RO60 RPP40 RPS15A RPS6KA3 RRBP1 RSU1 RTCB RUVBL2 RWDD3 SAR1A SATB1 SC5D SCRN1 SDF2 SDHA SDHB SEMA5A SERTAD2 SF3B2 SFPQ SFXN3 SH3GLB1 SLC25A46 SLC35D2 SMAD1 SMAD3 SMARCA4 SNAPC3 SNAPC5 SNRPA SNRPA1 SNRPB2 SNRPE SNRPG SNTB2 SON SORD SP100 SPOP SPRED2 SRF SRI SRSF10 SRSF3 SRSF9 ST3GAL5 STARD13 STAT5B STBD1 STOML2 STT3A STX12 SUPT20H SURF1 SYF2 SYNCRIP TAB2 TAF12 TAF9 TAX1BP1 TBCE TCEAL1 TDRD3 TFAP2A TFPI TGFBR2 TGM2 TIMM17A TK1 TMEM243 TMEM87A TMF1 TNFAIP3 TNKS TOM1L1 TP53I11 TPGS2 TPP2 TPX2 TRAF1 TRAF5 TRAK2 TRAP1 TRIM14 TRIM44 TSG101 TSNAX TSPAN2 TSPYL5 TUSC3 TWF2 TXNL4A UBE2D2 UBE2E3 UFD1 UGCG UPF3A UQCRC2 USP14 USP4 USP9X VBP1 VCAN VDAC3 WASHC4 WIPI1 WRN XRCC4 YAF2 YIPF3 ZBTB1 ZBTB35 ZFC3H1 ZNF148 ZNF185 ZNF207 ZNF263 ZNF267 ZNHIT3 ZPR1

Column: gb-2008-9-7-r111-S7.xls-Dec_hug95_AAG_CAG-Unnamed_1
Genes (125): ABL1 ABO ACKR3 ADAMTS3 ADAMTSL3 AGT AP1G2 AQP5 AQP7 ARID1A ARPC4 ARR3 BCL2L1 BSG BTBD2 CAVIN1 CCDC106 CCDC85B CCL5 CCNF CD14 CD302 CD40 CFH CHST7 COL14A1 COL6A1 COL6A2 COX6A2 CRIP1 CRKL CSNK1G2 CTSD CTSK DAPK1 DCTN5 DST E2F1 ERBB2 F2R FCGRT FKBP8 FOS GDF15 GGT5 GIPR GNA12 GNS GPNMB GPR176 HEBP2 HNRNPU HPN IDUA IGF2 IL32 IL6ST ITGA1 KDM6B LTBP4 MAF MAG MAP1B MAPKAPK2 MBTPS2 MC2R MET MMP25 MPZL1 MXRA5 MYH2 NFIC NFKB2 NHERF2 NIPAL3 NPAS1 NR1D1 NUP153 OAS2 OCEL1 OR2F1 PC PDE5A PDK2 PDPN PFKFB3 PHYHIP PKD2 PLEC PLTP PTGDS PTGER4 PTHLH PTPN11 PTPRU PVR RAP2A RHOD RPS6KA2 RRAGD RUNX1 SEMA3C SEPTIN11 SFN SLC16A5 SOD2 STAT2 TBX5 TFF2 TGFBR1 TGOLN2 THBS1 TIMP3 TMBIM6 TMEM109 TMEM259 TP53 TPD52L2 TSC22D3 TUBB2B UBE2E1 ZEB2 ZFR ZNF117 ZP3

Column: gb-2008-9-7-r111.nxml--Unnamed_0
Caption: using the TGFβ receptors (Figure 2a), and the protein trafficking networks were initiated using GOLGA**3**  Common genes significantly increased in glaucomatous ONH astrocytes compared to their normal counterpartsSymbolABCA8C5orf30CASKCASP4GSTA4GULP1HEPHHOXB2KCNK2KIAA1199LMO4MYH10PYGLRBP1SERPING1SH3BP5SLIT2TINP1
Genes (18): ABCA8 CASK CASP4 CEMIP GSTA4 GULP1 HEPH HOXB2 KCNK2 LMO4 MACIR MYH10 NSA2 PYGL RBP1 SERPING1 SH3BP5 SLIT2

Column: gb-2008-9-7-r111.nxml--Gene
Genes (34): ARHGEF7 CALM1 CCL5 CDH2 COL4A4 CTNNB1 CTNND1 GOLGA1 GOLGA2 GOLGA3 HAPLN1 MYH10 MYLK NAE1 NCK1 PDLIM1 PIK3R1 PLEC PPP1R12A PRSS3 PTPN11 RAB1A RAB4A RAB5B RAB9A RABEPK RABGGTB RAC2 RPS6KA3 SMAD3 TGFBR1 TGFBR2 TGM2 VCAN

Column: gb-2008-9-7-r111-S4.xls-Sheet1-Table_S4_qRT-PCR_primer_information
Caption: the number of probe-sets on the chip and used in analysis. Additional data file **4**  Additional data file 4Primers used for qRT-PCR  Click here for file
Genes (26): AMIGO2 ARID4A BMP1 CALM1 CAP2 CAPG CASK DMPK GJA1 GPNMB GSTA4 HAPLN1 LOXL2 MYH10 MYLK PDLIM7 PTHLH RAB4A RAB5B RAC2 SLIT2 SMAD3 SOD2 TGFBR1 TGFBR2 VCAN

Column: gb-2008-9-7-r111-S9.xls-AAG-AA-Unnamed_1
Caption: is a spreadsheet with Gene ontology comparisons for CAG and CA. Additional data file **9**  Additional data file 9GO comparisons for AAG versus CAG expression sets  Click here for file
Genes (176): ADAM10 ADAM15 ALCAM AMFR ANK3 ANOS1 AP3D1 ARAF ARF6 ARHGDIA ARSB ATP5F1D ATP6V0D1 ATP6V0E1 BCCIP BCR BDKRB1 BET1 BMP1 BNIP3 BST2 CAMK1 CASK CASP4 CAV2 CC2D1A CD44 CD58 CD81 CDC37 CDK10 CDK11A CDK19 CDK7 CDK9 CLK4 CLTB COL18A1 COL4A6 COL5A1 COL6A1 COL6A2 COPE COPG1 CPE CTNNAL1 CTSD DGCR6 DGUOK DHCR7 DLGAP4 DMPK DNMBP EEA1 EFEMP2 EHD1 EMCN EMP3 ENG EPHA5 ERBB2 ERCC2 FABP3 FGF1 FLNA FLOT2 FMOD FSCN1 FSTL3 FZR1 GABARAPL2 GALK1 GNA11 GP1BB GPNMB GRIK2 GRK6 GSTA4 GSTT1 HAPLN1 HGS HILPDA HSPB1 IGFBP6 IKBKB IL6 IQGAP1 ITGA2 JARID2 KATNB1 LITAF LMO4 LOXL2 LTBP4 MAP2K2 MAP3K3 MAP3K5 MAPKAPK2 MCM3AP MFN2 MINK1 MNAT1 MXI1 MYH10 NCK1 NDUFS7 NDUFS8 NEDD9 NRCAM NRP2 NUP50 NUP62 OLR1 PCDH7 PCDHGA11 PCDHGA3 PDPK1 PEMT PGAP6 PIP5K1A PKN1 PKP4 PML PMPCB PNKP PSD3 PSEN1 PSENEN PSMA1 PSMA7 PSMC2 PURA QSOX1 RASGRP2 RELA RGS10 RPA1 RPL23 RPS21 SEC22B SEPTIN5 SERPINF1 SET SIGIRR SLC25A1 SLC25A4 SMC3 SNAI2 SNX2 SPOCK1 SRPRA STX16 TCIRG1 TGFB1 THBS1 TIMM44 TNIK TOLLIP TOM1 TOM1L1 TP53 TPP1 TRAK1 TRAM1 TRAPPC2 TSC2 TSPAN6 UBE2N UBE3A UBE4B USP33 VAMP2 VCAN XAB2 XRCC4 ZFP36L2

Column: gb-2008-9-7-r111-S9.xls-CAG-CA-Unnamed_1
Caption: is a spreadsheet with Gene ontology comparisons for CAG and CA. Additional data file **9**  Additional data file 9GO comparisons for AAG versus CAG expression sets  Click here for file
Genes (102): ADA ADAM17 AHR ALDH9A1 AMIGO2 ARNT2 ATP1A2 BMP1 BMP4 C1R C1S C5 CASP4 CDK14 CFH CFHR1 CLU COL8A1 CPZ CRIP1 CSRP2 CTSD CTSK CTSL CX3CL1 CXCL6 DAPK1 DCLK1 DLC1 DMPK EFNB2 ELN FARP1 FBLN5 FGF7 FLRT2 FOS FUT8 GAS1 GCH1 GCLM GJA1 GPNMB HTR2B IFITM1 IGF1R IGF2 IL1R1 INHBA ISLR ITGA3 ITGA6 ITGA7 ITGB5 ITSN1 LAMA4 LAMA5 LMO4 LOXL2 LY96 MAPK10 MGLL MYH10 MYLK NREP NUAK1 OSR2 PAWR PBX1 PDGFA PDGFRA PLAAT4 PLAT PLPP3 PRKG1 PROS1 PTGIR RGS7 SCRN1 SELENOP SERPING1 SMARCA2 SNED1 SOD2 STAT1 STAT4 STK17B STK38L SUSD5 SYT1 TBC1D8 TCFL5 TEK TGFBR3 THBD THBS2 TNFAIP6 UBE2L6 UNG WEE1 WNT5A ZFP36L2

Column: gb-2008-9-7-r111-S9.xls-AAG-CAG-Unnamed_1
Caption: is a spreadsheet with Gene ontology comparisons for CAG and CA. Additional data file **9**  Additional data file 9GO comparisons for AAG versus CAG expression sets  Click here for file
Genes (210): ABL1 ACVR2A ADA ADAM12 ADAMTS3 AEBP1 AGT AHSA1 ANK3 AP1G2 AP2B1 ARF6 ARHGEF7 ARPC1B ATOX1 ATP2C1 ATP5F1C ATP5MC1 ATP5MC3 AURKA BAX BET1 CAMK2G CASP4 CCL5 CD14 CD40 CD58 CDC20 CDH2 CDK7 CDK8 CDKN2A CDKN3 CFH CITED2 CLPP COL14A1 COL4A4 COL6A1 COL6A2 CRIP1 CRKL CSNK1G2 CTNNB1 CTNND1 CTSC CTSD CTSK CXCL12 DAPK1 DGUOK DLC1 DLG5 DNPH1 DST DYNC1H1 DYNC1I2 DYRK4 E2F1 EIF2B2 EIF2S1 EPHA5 ERBB2 ERCC4 F2R FGF5 FOS GDF15 GGT5 GLMN GNA12 GOLGA3 GOSR1 GPNMB GPR176 GPX7 GRIK2 GSK3B GSTA4 HAPLN1 HMGXB4 HPN IGBP1 IGF2 IK IL32 IL6ST IPO7 IRAK1 ITGA1 ITGA2 ITGB3BP JAK1 KPNA3 LAMC2 LOXL2 LPP LTA4H LTBP4 MAG MAP3K7 MAP4K4 MAPKAPK2 MAPKAPK5 MBTPS2 MET MGP MINDY2 MLH3 MNAT1 MPZL1 MRE11 MRPS11 MTCP1 MTSS1 MXD4 MYLK MYO9B NAE1 NDN NDUFS5 NGF NME1 NRDC NREP OLR1 PDIA5 PDK2 PDLIM1 PIK3R1 PITRM1 PKD2 PKP4 PLAUR POLB PPIH PPT1 PREP PRKD1 PROCR PRSS1 PRSS3 PSMA3 PSMA4 PSMB2 PSMB3 PSMB7 PSMC5 PSMD8 PSMD9 PTHLH PTPN11 PTPRU PTTG1 PVR RAB1A RASGRP1 RBFOX2 REL RGS10 RGS20 RNPEP RPS6KA2 RPS6KA3 RRBP1 RUNX1 RUVBL2 SAR1A SCRN1 SEMA5A SFN SFPQ SLC35D2 SMAD1 SMAD3 SOD2 SPRED2 SRI SRSF10 STAT5B STX12 TAB2 TFPI TGFBR1 TGFBR2 TGM2 THBS1 TIMM17A TNFAIP3 TOM1L1 TP53 TP53I11 TPP2 TPX2 TRAF5 TSG101 TSPAN2 TUBB2B UBE2D2 UBE2E1 UFD1 UQCRC2 USP14 USP4 USP9X VCAN XRCC4 ZEB2 ZPR1

Column: gb-2008-9-7-r111-S5.xls-Inc_hgu133_AAG-AA-Unnamed_1
Caption: data file 4 is spreadsheet listing the primers used for qRT-PCR. Additional data file **5**  Additional data file 5Includes the comparison between AAG versus normal AA  Click here for file
Genes (162): ADAM10 ADK ANK3 ANOS1 ARB2A ARL1 ARMCX5 ATG14 ATG5 ATP6V0E1 B4GALT5 BCCIP BDH2 BDKRB1 BET1 BEX1 BID BNIP3 C6orf62 CALM1 CASK CASP4 CAV2 CD200 CD58 CDA CDK19 CDK7 CLK4 CNOT2 COL4A6 COL5A1 COMMD10 COPS8 CPE CREM CRIPT CTNNAL1 DEPTOR DGUOK DND1 DNMBP DRC9 DYNC2LI1 EIF3H EIF4B EMCN ENC1 EPHA5 ERLIN2 FBXO9 FKBP11 FMOD GABARAPL2 GATAD1 GGNBP2 GOLGA8B GRIK2 GSTA2 GSTA4 GTF2B GULP1 H3-3A HAPLN1 HEPH HILPDA HLA-DPA1 IL6 ITGA2 JARID2 KDM3A KIZ LDB2 LITAF LMO4 LOXL2 LRRC17 LRRC37A MAB21L1 MACIR MARCKS MDH1 METTL3 MNAT1 MOXD1 MRPL42 MXI1 MYH10 MYOZ2 NCK1 NCOA1 NRCAM NRP2 NSA2 NUCKS1 OGN OLR1 PBX3 PCDH7 PDGFRL PEX3 PGRMC1 PIGF PIGL PIP5K1A PMPCB PNPLA4 PON2 PSMA1 PSMA7 PSMC2 PUDP RABGGTB RAC2 RAI2 RANBP9 RBP1 RGS10 RIDA RNF146 RPL23 RPS21 SALL2 SATL1 SEC22B SEPTIN9 SERPINF1 SH3BGRL SINHCAF SLC18A2 SLC24A3 SLC25A4 SNAI2 SNRPB2 SNX2 SPOCK1 SSBP2 SUPT4H1 THG1L THUMPD2 TMEFF1 TMEM14A TMEM158 TMEM243 TMEM41B TNFRSF11B TNIK TOM1L1 TRAM1 TRAPPC2 TSPAN6 UBE2N UBE3A USP33 VAMP1 VCAN XRCC4 YAF2 ZMYM6 ZMYND8 ZNF770 ZNG1B

Column: gb-2008-9-7-r111-S5.xls-Dec_hgu133_AAG-AA-Unnamed_1
Caption: data file 4 is spreadsheet listing the primers used for qRT-PCR. Additional data file **5**  Additional data file 5Includes the comparison between AAG versus normal AA  Click here for file
Genes (337): ADAM15 ADCY9 ADISSP AKR7A2 ALCAM ALDH4A1 ALDOA AMFR ANKRD11 ANTKMT AP3D1 AP5Z1 ARAF ARFRP1 ARHGDIA ARPC4 ARSB ASPSCR1 ATP13A2 ATP5F1D ATP6V0D1 ATP8B2 BAD BAG6 BANF1 BCL2L1 BCR BMP1 BOP1 BRMS1 BSG BST2 BTBD2 CAMK1 CAVIN1 CC2D1A CCDC22 CCDC85B CD44 CD81 CDC37 CDC42EP1 CDK10 CDK11A CDK2AP2 CDK9 CENPB CENPT CEPT1 CIZ1 CLCN7 CLIP2 CLPTM1 CLTB CNOT3 COBLL1 COL18A1 COL1A1 COL6A1 COL6A2 COPE COPG1 CORO1B COXFA4L2 CPNE1 CPT1A CRAT CRIP2 CST3 CTSD CYBA CYP1B1 CYP51A1 DCAKD DDX17 DDX3X DDX49 DGAT1 DGCR6 DGKA DGKZ DHCR7 DLGAP4 DMPK DNAJC17 DNM2 EEA1 EFEMP2 EFHD1 EHBP1L1 EHD1 EIF4G1 ELF2 ELMO2 EML3 EMP3 ENG ERBB2 ERCC2 ERI3 EVA1B EXOC7 FABP3 FADS3 FARSA FCGRT FGF1 FKBP8 FLNA FLOT2 FOLR1 FOSL2 FSCN1 FSTL3 FZR1 G6PC3 GADD45GIP1 GALK1 GAMT GATD3 GBA1 GLUD1 GLUD2 GNA11 GNB2 GNS GP1BB GPAA1 GPC1 GPNMB GPR137 GPS1 GRK6 GSN GSTT1 GTF2F1 GTF3C1 H1-10 HGS HMG20B HPCAL1 HRAS HSPB1 IDUA IFI6 IGFBP6 IKBKB IL17RC ILF3 IQGAP1 IVNS1ABP JUND KATNB1 KLF2 KRT14 LARP1 LMF1 LMNA LRFN4 LSS LTBP4 MAD1L1 MAN2A1 MAP2K2 MAP3K3 MAP3K5 MAPKAPK2 MBD3 MCM3AP MED16 MEPCE MFN2 MGAT1 MGAT2 MGAT4B MINK1 MRPL2 MRPL28 MTMR1 MYG1 NDUFS7 NDUFS8 NEDD9 NFIC NFKB2 NIPAL3 NPAS1 NR1H2 NRSN2 NSD2 NT5DC2 NT5E NUCB1 NUMA1 NUP50 NUP62 OGDH OGFOD2 OGFR P4HB PACS2 PALM PC PCDHGA11 PCDHGA3 PCYT2 PDE4A PDE4DIP PDLIM7 PDPK1 PEMT PFKL PGAP6 PGLS PHLDA3 PI4KB PKN1 PKP4 PLD3 PLEC PML PNKP PNPLA6 POLDIP3 POMZP3 POR PPM1J PPP2R5D PRKCSH PRMT7 PRPF6 PSD3 PSEN1 PSENEN PSMC3 PTBP1 PTMS PUF60 PURA PYGB QSOX1 R3HDM4 RAB1B RABGGTA RANGAP1 RASGRP2 RBBP5 RBM25 RCN3 RELA RFNG RHOD RNH1 RPA1 RPN1 RTN1 SAC3D1 SACM1L SAFB SAFB2 SCAF11 SCAMP4 SDF4 SEPTIN5 SET SF3A2 SGCA SH3GLB2 SHMT2 SIGIRR SLC12A2 SLC12A4 SLC1A4 SLC25A1 SLC3A2 SLC4A2 SLC52A2 SLC75A1 SLC7A1 SLC7A11 SMARCB1 SMC3 SP1 SPTAN1 SPTBN1 SRPRA STAT2 STT3A STX16 SUGP1 SWAP70 SZRD1 TACC1 TAF6L TBL3 TCIRG1 TECR TES TFE3 TGFB1 TGFB1I1 TGOLN2 THBS1 TIMM44 TLE5 TM9SF4 TMEM160 TMEM222 TMEM259 TOLLIP TOM1 TP53 TPD52L2 TPM4 TPP1 TPRA1 TRAK1 TRIM28 TSC2 TSR3 TXN2 UBA1 UBE2M UBE2S UBE4B UBTF UBXN6 VAMP2 VARS1 WDR1 WDR13 WDR18 WWP2 XAB2 ZFP36L2 ZFTRAF1 ZNF217
